Gene lists read by software from the paper's tables and supplementary files (Rummagene). Names were converted to human gene symbols, whatever the organism studied; row order is not kept.

Genes (12): DDIT3, EGR1, FOSL1, GADD45A, HPRT1, HSPA5, MMP14, NOTCH1, PPIA, TGFBI, TIMP3, TP53
Column: 12944_2014_1130_MOESM3_ESM.docx-0-c-FOS
Caption: template cDNA was added to 5.5 μL Mastermix. QRT-PCR was performed on a RotorGene **3**  Additional file 3: Table S1: List and sequence of primers used for gene expression analysis. (DOCX 17 KB)

Paper: PMC4176829
